Paper: PMC8041825
Gene lists read by software from the paper's tables and supplementary files (Rummagene). Names were converted to human gene symbols, whatever the organism studied; row order is not kept.

Column: 41598_2021_86592_MOESM1_ESM.docx-0-Gene_Symbol
Caption: siRNA group. The original gel images of Western blotting are shown in Supplemental Fig. **S1**  Supplementary Information
Genes (19): ADIPOQ, ANAPC10, CCSER1, CD44, CYB5R2, DNM1, LRTOMT, LYRM4, MRAS, NPTX1, PCDHAC2, PLG, PRDM13, RANBP3L, RHD, RNF217, RNLS, SLC25A35, TYSND1
